Paper: PMC11109008 (part 2 of 3)
Gene lists read by software from the paper's tables and supplementary files (Rummagene). Names were converted to human gene symbols, whatever the organism studied; row order is not kept.

Column: mmc2.xlsx-Table_S1-8-Unnamed_2
Genes (777): ABCB7, ABCD3, ABCE1, ACAD9, ACADM, ACADSB, ACTG1, ACTR1A, ADAR, ADRM1, AGK, AHSA1, AIFM1, AIMP1, ALB, ALDH1B1, ALDH5A1, ALDOA, ALYREF, ANAPC1, ANAPC7, ANKFY1, ANKRD28, ANXA2, AP2A1, AP2B1, AP3D1, APMAP, APOL2, APOO, APOOL, ARCN1, ARF1, ASNS, ATAD3A, ATL2, ATP1A1, ATP2A2, ATP5F1A, ATP5F1B, ATP5F1C, ATP5ME, ATP5MF, ATP5MG, ATP5MK, ATP5PB, ATP5PD, ATP5PO, ATP6V1A, ATXN10, AURKB, BAG5, BAG6, BANF1, BAX, BCAP31, BRI3BP, BRIX1, BSG, BUB3, BYSL, BZW1, C1orf35, C3, CAD, CAMSAP3, CAND1, CAND2, CANX, CAPZA1, CAPZB, CBR1, CCDC47, CCDC88A, CCT2, CCT3, CCT4, CCT5, CCT6A, CCT7, CCT8, CDC23, CDC42, CDC45, CDIPT, CDK1, CDK2, CDK9, CFAP20, CHCHD3, CHD4, CHTOP, CISD2, CKAP4, CKAP5, CKB, CLCC1, CLNS1A, CLTC, CNOT1, CNOT12, CNOT9, CNP, COA3, COMT, COPA, COPB1, COPB2, COPE, COPG1, COX4I1, COX5A, COX7A2, COXFA4, CPT2, CSE1L, CSTB, CYB5R3, CYC1, CYP51A1, DAD1, DARS1, DCD, DCTN1, DDB1, DDOST, DDRGK1, DDX1, DDX17, DDX21, DDX3X, DDX41, DDX46, DDX5, DHCR24, DHCR7, DHRS7B, DHX15, DHX30, DHX36, DHX9, DIMT1, DKC1, DNAJA1, DNAJA2, DNAJB1, DNAJB6, DNAJC10, DNAJC11, DNAJC13, DNAJC7, DNAJC9, DPM1, DSG1, DSP, DYNC1H1, EBNA1BP2, ECPAS, EEF1B2, EEF1D, EEF1E1, EEF1G, EEF2, EFTUD2, EHD4, EIF2B2, EIF2S1, EIF3A, EIF3C, EIF3D, EIF3E, EIF3H, EIF3I, EIF3L, EIF3M, EIF4A1, EIF4A3, EIF4B, EIF5, ELAVL1, ELMOD2, EMC1, EMC2, EMC3, EMC7, EMD, ENO1, EPHX1, EPRS1, ERH, ERLIN1, ERLIN2, ESYT1, ETFA, EXOSC10, EXOSC2, EXOSC6, EXOSC8, EXOSC9, F11R, FAF2, FAM114A2, FAM120A, FANCI, FAR1, FASN, FAU, FBL, FBXO31, FLG2, FLNA, FRYL, FXR2, G3BP1, GALK1, GAPDH, GCN1, GEMIN4, GEMIN5, GHITM, GLMN, GLYR1, GNAI3, GNB1, GNL3, GOLGA4, GPATCH4, GPN1, GRWD1, GTF3C1, GTF3C2, GTF3C3, GTF3C5, H1-10, H1-3, H2AC7, H2BC11, H2BC5, H3-3A, H4C1, HACD3, HADHA, HADHB, HAT1, HDAC1, HDHD5, HLA-A, HNRNPA0, HNRNPA1, HNRNPA2B1, HNRNPA3, HNRNPC, HNRNPD, HNRNPF, HNRNPH1, HNRNPH3, HNRNPK, HNRNPL, HNRNPM, HNRNPR, HNRNPU, HPRT1, HRNR, HS2ST1, HSD17B10, HSD17B11, HSD17B12, HSP90AA1, HSP90AB1, HSP90B1, HSPA1A, HSPA8, HSPA9, HSPB1, HSPD1, HSPH1, IARS1, IDH3B, IGF2BP1, IGF2BP2, IGF2BP3, IKBIP, ILF2, ILF3, IMMT, IMPDH2, IPO4, IPO5, IPO7, IPO8, IPO9, IRS4, JAGN1, JAK1, JUP, KCTD17, KCTD2, KCTD5, KHDRBS1, KIF11, KIF5B, KPLCE, KPNA1, KPNA2, KPNB1, KPRP, KTN1, LAMP1, LARP1, LARS1, LBR, LDHA, LDHB, LMAN1, LPCAT1, LRPPRC, LRRC59, LUC7L2, LUC7L3, LYAR, MAGED2, MAGOHB, MAGT1, MAP1B, MAP3K7, MARCKSL1, MAT2A, MATR3, MCM3, MCM4, MCM5, MGST3, MIF, MLEC, MOSPD2, MOV10, MPC2, MRI1, MRM3, MRPL11, MRPL12, MRPL19, MRPL22, MRPL37, MRPS18B, MRPS22, MRPS23, MRPS27, MRPS34, MRTO4, MT-CO2, MTCH2, MTHFD1, MTHFD1L, MTX1, MYBBP1A, MYH10, MYH14, MYH9, MYL12A, MYL6, NACA, NAP1L1, NAPA, NAT10, NCAPG, NDUFA10, NDUFA13, NDUFAF4, NDUFB10, NDUFB4, NDUFB9, NDUFS1, NDUFS2, NDUFS3, NDUFS7, NDUFS8, NELFB, NIPSNAP1, NNT, NOC2L, NOC4L, NOP14, NOP2, NOP58, NPEPPS, NPM1, NSDHL, NSUN2, NTPCR, NUCLEOLIN, NUMA1, NUP205, NUP210, OAT, OBI1, OCIAD1, ODR4, ORC5, OSTC, OXA1L, PABPC1, PAICS, PAM16, PAXBP1, PCBP1, PCBP2, PCNA, PDHB, PDIA6, PDXDC1, PFKFB3, PGAM1, PGAM5, PGM3, PGRMC2, PHB1, PHB2, PHF6, PHGDH, PKM, PLG, PLIN3, PLS3, PNN, POLD1, POLR2H, PPIA, PPIG, PPM1B, PPP2R1A, PPP6R1, PPP6R3, PRAF2, PRDX1, PRDX2, PRDX6, PRKAG1, PRKAR2A, PRKDC, PRMT1, PRMT5, PRORP, PRPF19, PRPF31, PRPF8, PRPS1, PRPSAP2, PSMA4, PSMA5, PSMA6, PSMA7, PSMB5, PSMB6, PSMC1, PSMC2, PSMC3, PSMC4, PSMC5, PSMC6, PSMD1, PSMD11, PSMD12, PSMD13, PSMD2, PSMD3, PSMD4, PSMD6, PSMD8, PSME3, PTBP1, PTGES2, PTS, PUF60, PYCR1, PYCR2, PYCR3, QPCTL, QPRT, RAB10, RAB11B, RAB13, RAB18, RAB1A, RAB2A, RAB3GAP2, RAB5C, RAB6A, RAB7A, RAB8A, RABL3, RACK1, RALY, RAN, RANBP1, RANGAP1, RAP1B, RARS1, RARS2, RBM10, RBM25, RBM26, RBM39, RBM4, RBMX, RBMX2, RCC2, RCL1, RDH11, RFC2, RFC3, RFC4, RFC5, RHOA, RIF1, RIOK1, RPL10, RPL10A, RPL11, RPL12, RPL13, RPL13A, RPL14, RPL15, RPL17, RPL18, RPL18A, RPL19, RPL21, RPL22, RPL22L1, RPL23, RPL23A, RPL24, RPL26, RPL27, RPL27A, RPL28, RPL29, RPL3, RPL30, RPL31, RPL32, RPL34, RPL35, RPL35A, RPL36, RPL36AL, RPL37A, RPL38, RPL4, RPL5, RPL6, RPL7, RPL7A, RPL8, RPL9, RPLP0, RPLP2, RPN1, RPN2, RPP30, RPS10, RPS11, RPS12, RPS13, RPS14, RPS15, RPS15A, RPS16, RPS17, RPS18, RPS19, RPS2, RPS20, RPS23, RPS24, RPS25, RPS26, RPS27, RPS27A, RPS29, RPS3, RPS3A, RPS4X, RPS5, RPS6, RPS7, RPS8, RPS9, RPSA, RRP12, RSL1D1, RTCB, RTN3, RTN4, RTRAF, RUVBL1, RUVBL2, SAAL1, SACM1L, SAE1, SAP18, SAR1A, SCAMP1, SCAMP3, SCD, SCYL2, SDHB, SEC11A, SEC61A1, SEC61B, SERPINH1, SF3A1, SF3B1, SF3B2, SF3B3, SF3B6, SFXN1, SGTA, SLC16A1, SLC1A5, SLC25A1, SLC25A10, SLC25A11, SLC25A13, SLC25A17, SLC25A22, SLC25A24, SLC25A3, SLC25A4, SLC25A5, SLC25A6, SLC27A4, SLC37A4, SLC3A2, SLC7A5, SMC2, SMC4, SMCHD1, SNRNP200, SNRNP70, SNRPA, SNRPA1, SNRPD1, SNRPD2, SNRPD3, SNRPE, SNRPF, SNRPG, SNRPN, SOAT1, SPCS3, SPIN1, SPINDOC, SPRR1A, SPRR2A, SRP14, SRP9, SRPK2, SRPRB, SRRM2, SRSF1, SRSF2, SRSF3, SRSF5, SRSF6, SRSF7, SRSF9, SSB, SSBP1, SSR1, SSR4, STAU1, STIP1, STK38, STK38L, STOML2, STT3A, STX12, STX7, STXBP3, SURF4, SYNCRIP, SYNE1, SYNE2, SYNGR1, TAB1, TARDBP, TBL2, TCP1, TECR, TEX264, TFIP11, TFRC, TIMM44, TIMM50, TKFC, TMED10, TMED2, TMED9, TMEM109, TMEM33, TMEM97, TMPO, TMX1, TMX2, TNPO1, TNPO3, TOMM20, TOMM22, TOMM40, TOP2A, TOP2B, TOR1AIP1, TPD52L2, TRIM21, TRIM28, TRIP13, TRMT10C, TSPAN6, TTC28, TUBA1A, TUBA1B, TUBB, TUBB2B, TUBB4A, TUBB4B, TUBB6, TUFM, TXN, TXNDC12, U2AF1, U2AF2, U2SURP, UBR5, UCK2, UNC45A, UPF1, UPF3B, UQCRC1, UQCRC2, UQCRFS1, UQCRQ, USP9X, UTP18, VAMP3, VAMP7, VAPA, VAPB, VAT1, VDAC1, VDAC2, VDAC3, VMA21, VPS45, WDR18, WDR77, XPO1, XPO5, XPOT, XRCC5, XRCC6, XRN2, YARS1, YBX1, YME1L1, YTHDC2, YTHDF2, YWHAE, YWHAG, YWHAQ, YWHAZ, ZC3HAV1, ZCCHC3, ZMPSTE24, ZWINT

Column: mmc2.xlsx-Table_S1-9-Unnamed_2
Genes (757): AASDHPPT, ABCB7, ABCD3, ACAD9, ACADM, ACLY, ACSL3, ACTG1, ACTR1A, ADAR, ADRM1, AFG3L2, AGK, AGPS, AHCY, AHSA1, AIFM1, AIMP1, ALB, ALDH1B1, ALDH5A1, ALYREF, ANKFY1, ANKRD28, ANXA2, AP2A1, AP2B1, AP3B1, AP3S1, APMAP, APOO, ARCN1, ARF1, ARF4, ARHGEF2, ARL6IP4, ATAD3A, ATG9A, ATP1A1, ATP2A2, ATP5F1A, ATP5F1B, ATP5F1C, ATP5ME, ATP5MF, ATP5MG, ATP5MK, ATP5PB, ATP5PD, ATP5PO, ATP6AP2, ATP6V0D1, ATP6V1A, ATP6V1H, ATXN10, BAG5, BAX, BCAP31, BCLAF1, BCS1L, BRIX1, BSG, BYSL, BZW1, C1QBP, C1orf35, C3, CAD, CAMSAP3, CAND1, CANX, CAPZA1, CBR1, CCDC47, CCDC88A, CCT2, CCT3, CCT4, CCT5, CCT6A, CCT7, CCT8, CDC23, CDC42, CDC5L, CDK1, CDK2, CFAP20, CFL1, CHCHD3, CHTOP, CISD2, CKAP4, CKAP5, CLCC1, CLNS1A, CLTC, CNOT1, CNOT7, CNOT9, CNP, COA3, COG1, COPA, COPB1, COPB2, COPE, COPG1, COPG2, COX4I1, COX5A, COX7A2, COXFA4, CSE1L, CSTB, CTPS1, CYB5R3, CYC1, CYP51A1, DAD1, DARS1, DCD, DDB1, DDOST, DDRGK1, DDX1, DDX17, DDX21, DDX24, DDX3X, DDX41, DDX46, DDX5, DDX50, DHCR7, DHRS7B, DHX15, DHX30, DHX36, DHX9, DIS3, DKC1, DNAAF5, DNAJA1, DNAJA2, DNAJA3, DNAJB1, DNAJC10, DNAJC11, DNAJC7, DNAJC9, DNM2, DPM1, DRG1, DSC1, DSG1, DSP, DYNC1H1, DYNC1I2, DYNC1LI1, ECPAS, EEF1B2, EEF1D, EEF1G, EEF2, EFTUD2, EHD4, EI24, EIF2S1, EIF3B, EIF3C, EIF3D, EIF3E, EIF3F, EIF3I, EIF3L, EIF4A1, EIF4A3, EIF4B, ELAVL1, ELAVL2, EMC1, EMC2, EMC3, EMC7, EMD, ENO1, EPRS1, ERLIN2, ESYT1, EXOC2, EXOSC10, EXOSC2, EXOSC6, EXOSC7, EXOSC8, EXOSC9, FAM120A, FANCI, FASN, FAU, FBL, FLG2, FLNA, FMR1, FXR1, FXR2, GAPDH, GCN1, GEMIN4, GEMIN5, GFPT1, GLYR1, GNB1, GNL3, GOLGA4, GPATCH11, GRSF1, GRWD1, GTF3C1, GTF3C2, GTF3C3, GTF3C5, GTPBP1, GTPBP4, H1-10, H1-3, H2AC7, H2AZ2, H2BC11, H2BC5, H4C1, HACD3, HADHA, HADHB, HAT1, HAX1, HDAC1, HLA-A, HLA-C, HNRNPA0, HNRNPA1, HNRNPA2B1, HNRNPA3, HNRNPAB, HNRNPC, HNRNPD, HNRNPF, HNRNPH1, HNRNPK, HNRNPL, HNRNPM, HNRNPR, HNRNPU, HRNR, HSD17B10, HSD17B12, HSP90AA1, HSP90AB1, HSP90B1, HSPA1A, HSPA5, HSPA8, HSPA9, HSPD1, HSPH1, IARS1, IGF2BP1, IGF2BP3, IKBIP, ILF2, ILF3, IMMT, IMPDH2, IPO11, IPO4, IPO5, IPO7, IPO8, IPO9, IRS4, IVNS1ABP, JAGN1, JAK1, JUP, KARS1, KCTD17, KCTD2, KCTD5, KEAP1, KHDRBS1, KIF11, KIF5B, KPNA2, KPNB1, KPRP, KTN1, LAMP1, LAMP2, LARP1, LBR, LCLAT1, LDHA, LDHB, LETM1, LMAN2, LONP1, LRPPRC, LRRC59, LUC7L2, LUC7L3, LYAR, MAGED2, MAGOHB, MAGT1, MAP1B, MAP3K7, MARCKSL1, MAT2A, MATR3, MCM3, MCM4, MCM5, MCM7, MGST3, MIF, MLEC, MMGT1, MOB2, MOV10, MPC2, MRM3, MRPL11, MRPS18B, MRPS2, MRPS22, MRPS23, MRPS27, MRPS31, MRTO4, MT-CO2, MTCH2, MTDH, MTHFD1, MTHFD1L, MTHFD2, MTREX, MTX1, MYBBP1A, MYH10, MYH14, MYH9, MYL6, NACA, NAP1L1, NAPA, NAT10, NCAPG, NCBP1, NDUFA13, NDUFA9, NDUFAF4, NDUFB10, NDUFB9, NDUFS1, NDUFS2, NDUFS3, NDUFS8, NELFB, NIFK, NNT, NOC2L, NOC4L, NOP14, NOP2, NOP56, NOP58, NPEPPS, NPM1, NSDHL, NSF, NSUN2, NT5C3A, NTPCR, NUCLEOLIN, NUMA1, NUP93, OAT, OBI1, OCIAD1, ODR4, ORC5, PABPC1, PABPC4, PAICS, PARP1, PAXBP1, PCBP1, PCBP2, PCNA, PDCD11, PDHB, PDIA4, PDIA6, PDXDC1, PELP1, PFKFB3, PFKL, PFKP, PGAM5, PHB1, PHB2, PHF6, PHGDH, PIGK, PITPNB, PKM, PLG, PLIN3, PNO1, POLDIP3, POLR1C, POLR2C, POR, PPIA, PPM1B, PPP2CA, PPP2R1A, PPP6C, PRDX1, PRDX2, PRDX6, PRKAG1, PRKDC, PRMT1, PRMT5, PRPF19, PRPF31, PRPF8, PRPS1, PSMA4, PSMB5, PSMB6, PSMC1, PSMC2, PSMC3, PSMC4, PSMC5, PSMC6, PSMD1, PSMD11, PSMD13, PSMD2, PSMD3, PSMD4, PSMD6, PSMD7, PSMD8, PSME3, PTBP1, PTCD3, PTGES2, PTS, PUF60, PURA, PURB, PYCR2, PYCR3, QPCT, QPCTL, QPRT, RAB10, RAB11B, RAB13, RAB18, RAB1A, RAB1B, RAB2A, RAB5C, RAB7A, RAC3, RACK1, RALY, RANBP1, RANGAP1, RAP1B, RARS1, RBBP4, RBM10, RBM14, RBM25, RBM26, RBM28, RBM39, RBM4, RBM8A, RBMX, RCC2, RDH11, RER1, RFC2, RFC3, RFC4, RFC5, RHOA, RHOT1, RHOT2, RIF1, RIOK1, RPL10, RPL10A, RPL11, RPL12, RPL13, RPL13A, RPL14, RPL15, RPL17, RPL18, RPL18A, RPL19, RPL21, RPL22, RPL22L1, RPL23, RPL23A, RPL24, RPL26, RPL27, RPL27A, RPL28, RPL29, RPL3, RPL30, RPL31, RPL32, RPL34, RPL35, RPL35A, RPL36, RPL36AL, RPL37A, RPL38, RPL4, RPL5, RPL6, RPL7, RPL7A, RPL8, RPL9, RPLP0, RPLP2, RPN1, RPN2, RPS10, RPS11, RPS12, RPS13, RPS14, RPS15, RPS15A, RPS16, RPS17, RPS18, RPS19, RPS2, RPS20, RPS23, RPS24, RPS25, RPS26, RPS27, RPS27A, RPS29, RPS3, RPS3A, RPS4X, RPS5, RPS6, RPS7, RPS8, RPS9, RPSA, RSL1D1, RTN3, RTN4, RUVBL1, RUVBL2, S100A8, SACM1L, SAR1A, SBSN, SCAMP1, SCAMP3, SCD, SCFD1, SCO2, SCYL2, SEC11A, SEC61A1, SEC61B, SERPINH1, SF3B1, SF3B3, SF3B6, SFXN1, SGTA, SLC16A1, SLC1A5, SLC25A1, SLC25A10, SLC25A11, SLC25A13, SLC25A22, SLC25A24, SLC25A3, SLC25A4, SLC25A5, SLC25A6, SLC27A4, SLC3A2, SLC7A5, SLX9, SMC2, SMC4, SMCHD1, SNRNP200, SNRNP70, SNRPA, SNRPA1, SNRPD1, SNRPD2, SNRPD3, SNRPE, SNRPG, SNRPN, SPCS2, SPCS3, SPIN1, SPINDOC, SPRR1A, SPRR2A, SPRR4, SRP14, SRP68, SRP72, SRP9, SRPRB, SRRM2, SRSF1, SRSF2, SRSF3, SRSF5, SRSF6, SRSF7, SRSF9, SSB, SSR1, SSR4, STK38, STOML2, STRAP, STT3A, STUB1, STX12, STX7, SUB1, SUN2, SYNCRIP, TAB1, TARDBP, TBL2, TBL3, TCP1, TFIP11, TFRC, THOC6, TIMM23, TIMM44, TIMM50, TMED2, TMED9, TMEM33, TMEM43, TMPO, TMX1, TNPO1, TNPO3, TOMM20, TOMM40, TOMM70, TOP2A, TRA2A, TRA2B, TRAP1, TRIM21, TRIM28, TRIP13, TRMT10C, TSPAN6, TSR1, TTC28, TUBA1A, TUBA1B, TUBB, TUBB2B, TUBB4A, TUBB4B, TUBGCP2, TUFM, TXN, TXNDC12, TXNDC5, U2AF1, U2AF2, U2SURP, UBE3C, UBR5, UCK2, UNC45A, UPF1, UPF3B, UQCRC1, UQCRC2, USO1, USP10, USP9X, UTP18, VAMP3, VAMP7, VAPA, VAPB, VAT1, VDAC1, VDAC2, VDAC3, WDR36, WDR5, WDR6, WDR77, XPO1, XPOT, XRCC5, XRCC6, XRN2, YARS1, YBX1, YTHDC2, YTHDF2, YWHAB, YWHAE, YWHAG, YWHAQ, YWHAZ, ZC3H11A, ZC3HAV1, ZCCHC3

Column: mmc2.xlsx-Table_S1-10-Unnamed_2
Genes (682): AAAS, ABCB7, ABCD3, ABCE1, ACAD9, ACIN1, ACSL3, ACTG1, AFG3L2, AGK, AGPS, AIFM1, AIMP1, ALB, ALDH1B1, ALDH5A1, ALYREF, ANXA2, APMAP, ARCN1, ARF1, ASNS, ATAD3A, ATP1A1, ATP2A2, ATP5F1A, ATP5F1B, ATP5F1C, ATP5ME, ATP5MF, ATP5MG, ATP5PB, ATP5PD, ATP5PO, ATP6AP2, ATP6V1A, ATXN10, BANF1, BAX, BCAP31, BOLA2, BUB3, BYSL, BZW1, C1orf35, C3, CAD, CAMSAP3, CAND1, CANX, CAPZA1, CAPZB, CBR1, CCDC47, CCT2, CCT3, CCT4, CCT5, CCT6A, CCT7, CCT8, CDC23, CDC42BPA, CDC45, CDIPT, CDK1, CDK2, CDK9, CFAP20, CFL1, CHCHD3, CHTOP, CISD2, CKAP4, CKAP5, CLCC1, CLNS1A, CLTC, CMBL, CNOT1, CNOT9, COA3, COMT, COPA, COPB2, COPE, COX4I1, COX5A, COX7A2, COXFA4, CSE1L, CSTB, CTPS1, CYB5R3, CYC1, DAD1, DARS1, DCD, DDB1, DDOST, DDX1, DDX17, DDX21, DDX3X, DDX41, DDX5, DHCR24, DHCR7, DHRS7B, DHX15, DHX30, DHX9, DKC1, DNAJA1, DNAJA2, DNAJB1, DNAJC11, DNAJC19, DNAJC7, DNAJC9, DPM1, DRAP1, DSG1, DSP, DYNC1H1, DYNC1I2, DYNLL1, DYNLT1, EBNA1BP2, EEF1B2, EEF1D, EEF1E1, EEF1G, EEF2, EFTUD2, EHD4, EIF2S1, EIF3D, EIF3E, EIF3F, EIF3H, EIF3I, EIF3L, EIF4A1, EIF4A3, EIF4B, EIF5, ELAVL1, EMC3, EMC6, EMC7, EMD, ENO1, EPHX1, EPRS1, ERLIN2, ETFA, EXOSC1, EXOSC2, EXOSC6, EXOSC8, EXOSC9, FAF2, FAM114A2, FAR1, FARSA, FASN, FAU, FBL, FBXO31, FLG2, FLNA, FMR1, FXR1, FXR2, GAPDH, GCN1, GFPT1, GLMN, GLYR1, GNB1, GNL3, GOLGA4, GPAA1, GPATCH4, GPD2, GRWD1, GTF3C1, GTF3C5, GTPBP4, H1-10, H1-3, H2AC7, H2BC11, H2BC5, H3-3A, H4C1, HACL2, HADHA, HADHB, HDAC1, HLA-A, HMOX2, HNRNPA1, HNRNPA2B1, HNRNPA3, HNRNPC, HNRNPD, HNRNPF, HNRNPH1, HNRNPH3, HNRNPK, HNRNPL, HNRNPM, HNRNPR, HNRNPU, HPRT1, HRNR, HSD17B10, HSD17B11, HSD17B12, HSP90AA1, HSP90AB1, HSP90B1, HSPA1A, HSPA5, HSPA8, HSPA9, HSPB1, HSPD1, HSPH1, IARS1, IGF2BP1, IGF2BP2, IGF2BP3, IKBIP, ILF2, ILF3, IMMT, IMPDH2, IPO4, IPO7, IPO8, IRS4, IVNS1ABP, JAK1, JUP, KARS1, KCTD17, KCTD2, KCTD5, KEAP1, KHDRBS1, KIF11, KIF2A, KIF5B, KPLCE, KPNA1, KPNA2, KPNB1, KPRP, LBR, LCLAT1, LDHA, LDHB, LETM1, LRPPRC, LRRC59, LUC7L2, LUC7L3, LYAR, MAGED2, MAGT1, MAP1B, MAP3K7, MARCKSL1, MAT2A, MATR3, MCM3, MCM7, MGST3, MICOS13, MIF, MLEC, MMGT1, MOB2, MOV10, MPC2, MRM3, MRPL10, MRPL11, MRPL12, MRPL22, MRPS16, MRPS18B, MRPS23, MRPS28, MRTO4, MT-CO2, MTCH2, MTDH, MTFP1, MTHFD1, MTHFD2, MTX1, MYBBP1A, MYH10, MYH14, MYH9, MYL12A, MYL6, NACA, NAP1L1, NCBP1, NDUFA13, NDUFAF2, NDUFAF4, NDUFB10, NDUFB4, NDUFB9, NDUFS1, NDUFS2, NDUFS3, NDUFS7, NHP2, NKRF, NME1, NNT, NOC4L, NOP14, NOP2, NOP56, NOP58, NPEPPS, NPM1, NRAS, NSDHL, NSF, NTPCR, NUCLEOLIN, NUMA1, NUP93, OAT, OBI1, ODR4, OXA1L, PABPC1, PABPC4, PAM16, PAXBP1, PCBP1, PCBP2, PCNA, PDHB, PDIA4, PDIA6, PDXDC1, PELO, PFKFB3, PFKL, PFKM, PFKP, PGAM5, PGM3, PGRMC2, PHB1, PHB2, PHGDH, PKM, PLG, PLIN3, POR, PPIA, PPIB, PPIG, PPM1B, PPP2CA, PPP2R1A, PPP6C, PRDX1, PRDX2, PRDX6, PRKDC, PRMT5, PRORP, PRPF19, PRPF31, PRPS1, PSMA4, PSMA5, PSMA7, PSMB5, PSMB6, PSMC1, PSMC2, PSMC3, PSMC4, PSMC5, PSMD11, PSMD12, PSMD13, PSMD14, PSMD2, PSMD3, PSMD4, PSMD8, PSME3, PTBP1, PTGES2, PTS, PUF60, PYCR2, PYCR3, QPCTL, QPRT, RAB10, RAB11B, RAB13, RAB18, RAB1A, RAB1B, RAB2A, RAB5C, RAB7A, RAB9A, RAC3, RACK1, RALY, RANBP1, RANGAP1, RAP1B, RARS1, RARS2, RBM10, RBM14, RBM15, RBM25, RBM39, RBM4, RBMX, RCC2, RDH11, REEP4, RFC3, RFC4, RHOT1, RIOK1, RPF2, RPL10, RPL10A, RPL11, RPL12, RPL13, RPL13A, RPL14, RPL15, RPL17, RPL18, RPL18A, RPL19, RPL21, RPL22, RPL22L1, RPL23, RPL23A, RPL24, RPL26, RPL27, RPL27A, RPL28, RPL29, RPL3, RPL30, RPL31, RPL32, RPL34, RPL35, RPL35A, RPL36, RPL36AL, RPL37A, RPL38, RPL4, RPL5, RPL6, RPL7, RPL7A, RPL8, RPL9, RPLP0, RPLP2, RPN1, RPN2, RPS10, RPS11, RPS12, RPS13, RPS14, RPS15, RPS15A, RPS16, RPS17, RPS18, RPS19, RPS2, RPS20, RPS23, RPS24, RPS25, RPS26, RPS27, RPS27A, RPS29, RPS3, RPS3A, RPS4X, RPS5, RPS6, RPS7, RPS8, RPS9, RPSA, RRP1B, RSL1D1, RTCB, RTRAF, RUVBL1, RUVBL2, SACM1L, SAE1, SAMHD1, SAR1A, SBSN, SCAMP3, SCARB1, SCO2, SCYL2, SDHA, SEC11A, SEC61A1, SEC61B, SERPINH1, SF3B1, SF3B2, SF3B3, SF3B6, SFXN1, SLC1A5, SLC25A1, SLC25A10, SLC25A11, SLC25A13, SLC25A17, SLC25A22, SLC25A3, SLC25A4, SLC25A5, SLC25A6, SLC27A4, SLX9, SMC4, SMCHD1, SNRNP200, SNRNP70, SNRPA, SNRPA1, SNRPD1, SNRPD2, SNRPD3, SNRPE, SNRPF, SNRPG, SPCS2, SPCS3, SPIN1, SPINDOC, SPRR1A, SPRR2A, SRP14, SRP68, SRP72, SRPRB, SRRM2, SRSF1, SRSF2, SRSF3, SRSF5, SRSF6, SRSF7, SSB, SSBP1, SSR4, STIP1, STK38, STK38L, STOML2, STT3A, STT3B, STUB1, STX12, STX4, STXBP3, SUN2, SYNCRIP, SYNGR1, TAB1, TARDBP, TBL2, TCP1, TECR, TFIP11, TFRC, THEM6, THRAP3, TIMM29, TIMM44, TMED10, TMED2, TMED9, TMEM14C, TMEM205, TMEM33, TMPO, TMX1, TMX2, TOMM22, TOMM70, TOP2A, TOR1AIP1, TPD52L2, TRAP1, TRIM21, TRIM28, TRIP13, TRMT10C, TRMT112, TRMT6, TTC28, TUBA1A, TUBA1B, TUBB, TUBB2B, TUBB4A, TUBB4B, TUBB6, TUFM, TXN, TXNDC12, U2AF1, U2AF2, UBE2C, UCK2, UPF1, UPF3B, UQCRC1, UQCRC2, USP9X, UTP18, VAMP3, VAMP7, VAPA, VAPB, VAT1, VDAC1, VDAC2, VDAC3, VIM, VMA21, VPS45, WDR18, WDR77, XPO1, XRCC5, XRCC6, YBX1, YTHDF2, YWHAE, YWHAG, YWHAQ, YWHAZ, ZC3HAV1, ZMPSTE24

Column: mmc2.xlsx-Table_S1-11-Unnamed_2
Genes (746): AASDHPPT, ABCB10, ABCB7, ABCD3, ABCF1, ABT1, ACAD9, ACADM, ACAT1, ACIN1, ACLY, ACSL3, ACTG1, ACTR1A, AGK, AHSA1, AIFM1, AIMP1, AIMP2, ALB, ALDH5A1, ANKFY1, ANKRD28, AP1M1, AP2A1, AP2B1, AP3D1, APMAP, ARF1, ARGLU1, ARL8B, ATAD3A, ATP1A1, ATP1B3, ATP2A2, ATP5F1A, ATP5F1B, ATP5F1C, ATP5ME, ATP5MG, ATP5PB, ATP5PD, ATP5PO, ATP6V0D1, BAG6, BAX, BCAP31, BCAS2, BCLAF1, BCS1L, BRIX1, BSG, BZW1, C1QBP, C1orf35, C3, CAD, CAMSAP3, CAND1, CANX, CAPRIN1, CAPZB, CCDC88A, CCT2, CCT3, CCT4, CCT5, CCT6A, CCT7, CCT8, CDC42, CDC42BPA, CDC5L, CDIPT, CDK1, CDK5, CDK9, CEBPZ, CENPV, CFAP20, CHCHD3, CHD4, CHLSN, CHTOP, CISD2, CKAP4, CKAP5, CLCC1, CLNS1A, CLPP, CLPX, CLTC, CMAS, CMBL, CNOT1, CNOT9, CNP, COA3, COPA, COPB1, COPB2, COPE, COPG1, COXFA4, CSDE1, CSE1L, CSTB, CTPS1, CYB5R3, CYC1, DAD1, DARS1, DCAKD, DCD, DDB1, DDOST, DDX1, DDX17, DDX18, DDX21, DDX3X, DDX41, DDX46, DDX5, DDX50, DDX51, DDX6, DHCR7, DHX15, DHX30, DHX36, DHX8, DHX9, DIMT1, DKC1, DNAJA1, DNAJA2, DNAJA3, DNAJC10, DNAJC13, DNAJC7, DNAJC9, DPM1, DRG1, DSG1, DSP, DYNC1H1, DYNC1I2, E2F7, EDC4, EEF1B2, EEF1D, EEF1E1, EEF1G, EEF2, EFTUD2, EIF2S1, EIF3A, EIF3B, EIF3C, EIF3D, EIF3E, EIF3I, EIF3K, EIF3L, EIF4A1, EIF4A3, EIF4B, EIF5, ELAVL1, ELAVL2, EMC1, EMC3, EMD, ENO1, EPHX1, EPRS1, ERH, ERLIN2, EXOSC1, EXOSC10, EXOSC2, EXOSC4, EXOSC6, EXOSC8, EXOSC9, FAM120A, FARSA, FASN, FBL, FLG2, FLNA, FMR1, FRYL, FXR1, FXR2, G3BP1, GAPDH, GCN1, GEMIN4, GEMIN5, GFPT1, GLO1, GLYR1, GNB1, GNL3, GOLGA4, GRSF1, GSTP1, GTF3C1, GTF3C2, GTF3C3, GTF3C5, GTPBP1, GTPBP4, H1-10, H1-3, H2AC7, H2BC11, H2BC5, H4C1, HACD3, HADHA, HADHB, HCCS, HDAC1, HLA-A, HLA-C, HNRNPA0, HNRNPA1, HNRNPA2B1, HNRNPA3, HNRNPAB, HNRNPC, HNRNPD, HNRNPDL, HNRNPF, HNRNPH1, HNRNPH2, HNRNPK, HNRNPL, HNRNPM, HNRNPR, HNRNPU, HPRT1, HRNR, HSD17B10, HSD17B12, HSP90AA1, HSP90AB1, HSP90B1, HSPA1A, HSPA5, HSPA8, HSPA9, HSPD1, HSPH1, IARS1, IDH3A, IGF2BP1, IGF2BP2, IGF2BP3, IKBIP, ILF2, ILF3, IMMT, IPO5, IPO7, IPO8, IPO9, IRS4, IVNS1ABP, JAGN1, JAK1, JUP, KCTD17, KCTD2, KCTD5, KHDRBS1, KHSRP, KIF11, KIF5B, KPNA3, KPNB1, KPRP, KTN1, LAMP1, LARP1, LAS1L, LBR, LDHA, LDHB, LETM1, LMAN2, LMNB1, LRPPRC, LRRC59, LSM14A, LUC7L2, LYAR, MAGED2, MAGOHB, MAGT1, MAP1B, MAP3K7, MARCKS, MARCKSL1, MATR3, MBLAC2, MCM2, MCM3, MCM5, MCM7, MDN1, MIF, MOB2, MOV10, MRM3, MRPL11, MRPL12, MRPL19, MRPL22, MRPS22, MRPS23, MRPS25, MRPS27, MRPS34, MRTO4, MT-CO2, MTCH2, MTDH, MTFP1, MTHFD1, MTHFD1L, MTHFD2, MTREX, MYBBP1A, MYH10, MYH14, MYH9, MYL12A, MYL6, NACA, NAPA, NAT10, NCAPG, NCBP1, NDUFA13, NDUFA9, NDUFAF2, NDUFAF4, NDUFB10, NDUFS1, NDUFS2, NDUFS3, NIPSNAP1, NKRF, NME1, NNT, NOC4L, NOP14, NOP2, NOP56, NOP58, NPEPPS, NPM1, NRAS, NSDHL, NSF, NSUN2, NTPCR, NUCLEOLIN, NUMA1, NUP205, OAT, OBI1, OSTC, PABPC1, PABPC4, PAICS, PANK4, PARP1, PAXBP1, PCBP1, PCBP2, PCNA, PDCD11, PDCD6, PDHB, PDIA6, PELO, PELP1, PES1, PFKFB3, PFKL, PFKP, PGAM5, PGRMC1, PGRMC2, PHB1, PHB2, PHF6, PHGDH, PIP5K1A, PKM, PLRG1, PNN, POLD1, POLDIP3, POLR1C, POLR2H, POR, PPIA, PPIB, PPM1B, PPP1CA, PPP2CA, PPP6C, PRDX1, PRDX2, PRDX6, PRKDC, PRMT1, PRMT5, PRPF19, PRPF31, PRPF8, PRPS1, PRXL2A, PSMA4, PSMA5, PSMA7, PSMB6, PSMC2, PSMC4, PSMC5, PSMC6, PSMD1, PSMD11, PSMD13, PSMD2, PSMD3, PSMD4, PSMD6, PSMD7, PSME3, PTBP1, PTCD1, PTCD3, PTS, PUF60, PURA, PURB, PYCR3, QPRT, RAB10, RAB11B, RAB13, RAB18, RAB1A, RAB2A, RAB5C, RAB6A, RAB7A, RAB8A, RABL3, RAC3, RACK1, RALY, RAN, RANBP1, RANGAP1, RAP1B, RARS1, RBM10, RBM25, RBM39, RBM4, RBMX, RCC2, RCL1, RDH11, RER1, RFC2, RFC3, RFC4, RFC5, RHOA, RHOT1, RHOT2, RIF1, RIOK1, RPA1, RPF2, RPL10, RPL10A, RPL11, RPL12, RPL13, RPL13A, RPL14, RPL15, RPL17, RPL18, RPL18A, RPL19, RPL21, RPL22, RPL22L1, RPL23, RPL23A, RPL24, RPL26, RPL27, RPL27A, RPL28, RPL29, RPL3, RPL30, RPL31, RPL32, RPL34, RPL35, RPL35A, RPL36, RPL36AL, RPL37A, RPL38, RPL4, RPL5, RPL6, RPL7, RPL7A, RPL7L1, RPL8, RPL9, RPLP0, RPLP2, RPN1, RPN2, RPS10, RPS11, RPS12, RPS13, RPS14, RPS15, RPS15A, RPS16, RPS17, RPS18, RPS19, RPS2, RPS20, RPS23, RPS24, RPS25, RPS26, RPS27, RPS27A, RPS29, RPS3, RPS3A, RPS4X, RPS5, RPS6, RPS7, RPS8, RPS9, RPSA, RRP1B, RSL1D1, RTCB, RTRAF, RUVBL1, RUVBL2, SACM1L, SAR1A, SART1, SCAMP3, SCYL2, SDHA, SDHB, SEC11A, SEC61A1, SEC61B, SERBP1, SERPINH1, SF3A1, SF3B1, SF3B2, SF3B3, SF3B6, SFXN1, SLC16A1, SLC1A5, SLC25A1, SLC25A10, SLC25A11, SLC25A13, SLC25A17, SLC25A22, SLC25A24, SLC25A3, SLC25A4, SLC25A5, SLC25A6, SLC3A2, SLIRP, SMC2, SMC4, SMCHD1, SNRNP200, SNRNP40, SNRNP70, SNRPA, SNRPA1, SNRPD1, SNRPD2, SNRPD3, SNRPE, SNRPF, SNRPN, SPCS2, SPCS3, SPIN1, SPINDOC, SRP14, SRP68, SRP72, SRP9, SRPK1, SRPK2, SRPRB, SRRM2, SRRT, SRSF1, SRSF2, SRSF3, SRSF5, SRSF6, SRSF7, SRSF9, SSB, SSBP1, SSR4, SSRP1, STK38, STOML2, STRAP, STT3A, STT3B, STX12, STX7, SURF4, SYNCRIP, SYNE2, SYNGR1, TAB1, TARBP1, TARDBP, TBC1D15, TBL2, TBL3, TCP1, TECR, TFIP11, TFRC, THEM6, THOC3, THOC6, THRAP3, TIMM44, TIMM50, TMED10, TMED2, TMED7, TMED9, TMEM109, TMEM205, TMEM33, TMPO, TMX1, TNPO1, TOMM22, TOMM40, TOMM70, TOP1, TOP2A, TOP2B, TRA2A, TRA2B, TRIM21, TRIM28, TRIP13, TRMT10C, TRMT1L, TSR1, TTC28, TUBA1B, TUBB, TUBB2B, TUBB4B, TUBB6, TUFM, TXN, TXNDC12, U2AF1, U2AF2, U2SURP, UBAC2, UCK2, UPF1, UPF3B, UQCRC1, UQCRC2, USO1, USP9X, UTP18, VAMP3, VAMP7, VAPB, VAT1, VDAC1, VDAC2, VDAC3, WDR18, WDR36, WDR5, WDR6, WDR77, XPO1, XPO5, XPOT, XRCC5, XRCC6, XRN2, YBX1, YTHDC2, YTHDF2, YWHAE, YWHAQ, ZC3H11A, ZC3HAV1, ZMPSTE24, ZNF326, ZNF768

Column: mmc2.xlsx-Table_S1-12-Unnamed_2
Genes (724): AASDHPPT, ABCB7, ABCD3, ABCE1, ACAD9, ACADM, ACADVL, ACSL3, ACTG1, ACTR1A, ADAR, AGK, AGPS, AHCY, AHSA1, AIFM1, AIMP1, AIMP2, ALB, ALDH1L2, ALDH5A1, ANKFY1, ANKRD28, ANXA2, AP2A1, AP2B1, APMAP, ARF1, ARF4, ARGLU1, ARL1, ARL8B, ATAD3A, ATP1A1, ATP1B3, ATP2A2, ATP5F1A, ATP5F1B, ATP5F1C, ATP5MF, ATP5MG, ATP5PD, ATP5PO, ATXN10, AUP1, BAG6, BAX, BCAP31, BCLAF1, BLMH, BRIX1, BSG, BUB3, BZW1, BZW2, C1orf35, CAD, CAMSAP3, CAND1, CANX, CAPN1, CAPRIN1, CAPZA1, CCDC47, CCDC51, CCT2, CCT3, CCT4, CCT5, CCT6A, CCT7, CCT8, CD81, CDC23, CDC5L, CDIPT, CDK1, CENPV, CFAP20, CHD4, CHTOP, CISD2, CKAP4, CKAP5, CLCC1, CLNS1A, CLTC, CMAS, CNOT1, CNP, COA3, COPA, COPB1, COPB2, COPE, COPG1, COPS4, COX4I1, COX5A, COXFA4, CPSF6, CSE1L, CTPS1, CYB5B, CYB5R3, CYC1, DAD1, DAP3, DARS1, DCAKD, DCD, DDB1, DDOST, DDX1, DDX17, DDX18, DDX21, DDX3X, DDX41, DDX46, DDX5, DERL1, DHCR7, DHX15, DHX30, DHX36, DHX8, DHX9, DIMT1, DKC1, DNAJA1, DNAJA2, DNAJA3, DNAJB6, DNAJC10, DNAJC11, DNAJC7, DRG1, DSG1, DSP, DYNC1H1, DYNC1I2, EBNA1BP2, EDC4, EEF1B2, EEF1D, EEF1G, EEF2, EFTUD2, EIF2S1, EIF3A, EIF3C, EIF3D, EIF3F, EIF3H, EIF3I, EIF3L, EIF4A1, EIF4A3, EIF4B, ELAVL1, EMC1, EMC7, EMD, ENO1, EPHX1, EPRS1, ERLIN2, EXOSC10, EXOSC2, EXOSC6, EXOSC7, EXOSC8, EXOSC9, FAM120A, FANCI, FASN, FAU, FBL, FBXO31, FLG2, FLNA, FMR1, FRYL, FXR1, FXR2, G3BP1, GALK1, GAPDH, GCN1, GEMIN4, GEMIN5, GET4, GHITM, GLYR1, GNAI3, GNB1, GNB1L, GNL3, GOLGA4, GPAA1, GTF3C1, GTF3C2, GTF3C3, GTF3C4, GTF3C5, GTPBP1, GTPBP4, H1-10, H1-3, H2AC7, H2BC11, H2BC5, H3-3A, H4C1, HACD3, HADHA, HADHB, HAX1, HBA1, HBB, HCCS, HDAC1, HLA-A, HLA-C, HMOX2, HNRNPA0, HNRNPA1, HNRNPA2B1, HNRNPA3, HNRNPAB, HNRNPC, HNRNPD, HNRNPDL, HNRNPF, HNRNPH1, HNRNPH3, HNRNPK, HNRNPL, HNRNPM, HNRNPR, HNRNPU, HRNR, HSD17B10, HSD17B12, HSDL1, HSDL2, HSP90AA1, HSP90AB1, HSP90B1, HSPA1A, HSPA5, HSPA8, HSPA9, HSPD1, HSPH1, IARS1, IDH2, IDH3A, IGF2BP1, IGF2BP3, IKBIP, ILF2, ILF3, IMMT, IPO5, IPO7, IPO8, IPO9, IRS4, IVNS1ABP, JAK1, JUP, KARS1, KCTD17, KCTD2, KCTD5, KDELR1, KHDRBS1, KHSRP, KIF11, KIF5B, KPNA1, KPNA2, KPNB1, KPRP, KTN1, LARP1, LBR, LDHA, LDHB, LETM1, LMAN2, LRPPRC, LRRC59, LUC7L, LUC7L2, LYAR, MAGED2, MAGOHB, MAP1B, MAP3K7, MARCKS, MARCKSL1, MATR3, MCM3, MCM5, MCM7, MGST3, MIF, MOV10, MPC2, MPDU1, MRPL11, MRPL12, MRPS22, MRPS23, MRPS25, MRPS27, MRPS28, MRPS31, MRPS34, MRPS9, MRTO4, MT-CO2, MTCH2, MTDH, MTFP1, MTHFD1, MTHFD1L, MTHFD2, MTREX, MYBBP1A, MYH10, MYH9, MYL6, NACA, NAT10, NCBP1, NDUFA10, NDUFA13, NDUFAF2, NDUFAF4, NDUFB10, NDUFS1, NDUFS2, NIFK, NME1, NNT, NOC4L, NOP14, NOP2, NOP56, NOP58, NPEPPS, NPM1, NSDHL, NSF, NSUN2, NTPCR, NUCLEOLIN, NUMA1, NUP93, OAT, OBI1, OCIAD1, ODR4, OTUD4, PABPC1, PABPC4, PAICS, PAK1IP1, PARP1, PAXBP1, PCBP1, PCBP2, PCNA, PDCD11, PDCD6, PDHA1, PDHB, PDIA4, PDIA6, PELO, PFKFB3, PFKL, PFKM, PFKP, PGAM5, PGM3, PGRMC1, PGRMC2, PHB1, PHB2, PHF6, PHGDH, PIGK, PKM, PLG, PLIN3, PNN, POLD1, POLDIP2, POLDIP3, POLR1C, POR, PPIA, PPIB, PPM1B, PPP1CA, PPP1CB, PPP2R1A, PPP6C, PPP6R3, PRDX1, PRDX2, PRDX6, PREB, PRKAG1, PRKDC, PRMT1, PRMT5, PRPF19, PRPF31, PRPF8, PRPS1, PRXL2A, PSMA4, PSMB6, PSMC2, PSMC3, PSMC5, PSMC6, PSMD1, PSMD11, PSMD13, PSMD2, PSMD3, PSMD4, PSMD6, PSMD7, PTBP1, PTDSS1, PTS, PUF60, PURA, PURB, PWP2, QPCTL, QPRT, RAB10, RAB11B, RAB18, RAB1A, RAB1B, RAB2A, RAB3GAP2, RAB5C, RAB6A, RAB7A, RAB9A, RAC3, RACK1, RALY, RAN, RANBP1, RANGAP1, RAP1B, RARS1, RBBP4, RBM10, RBM25, RBM26, RBM28, RBM39, RBM4, RBMX, RCC2, RCL1, RDH11, RFC1, RFC2, RFC3, RFC4, RFC5, RHOA, RIF1, RIOK1, RPF2, RPL10, RPL10A, RPL11, RPL12, RPL13, RPL13A, RPL14, RPL15, RPL17, RPL18, RPL18A, RPL19, RPL21, RPL22, RPL22L1, RPL23, RPL23A, RPL24, RPL26, RPL27, RPL27A, RPL28, RPL29, RPL3, RPL30, RPL31, RPL32, RPL34, RPL35, RPL35A, RPL36, RPL36AL, RPL37A, RPL38, RPL4, RPL5, RPL6, RPL7, RPL7A, RPL8, RPL9, RPLP0, RPLP2, RPN1, RPN2, RPP38, RPS10, RPS11, RPS12, RPS13, RPS14, RPS15, RPS15A, RPS16, RPS17, RPS18, RPS19, RPS2, RPS20, RPS23, RPS24, RPS25, RPS26, RPS27, RPS27A, RPS29, RPS3, RPS3A, RPS4X, RPS5, RPS6, RPS7, RPS8, RPS9, RPSA, RRP12, RRP1B, RSL1D1, RTCB, RUVBL1, RUVBL2, SAR1A, SBSN, SCAMP3, SCYL2, SEC11A, SEC61A1, SERBP1, SERPINB12, SERPINH1, SF3B1, SF3B2, SF3B3, SF3B6, SFSWAP, SFXN1, SKIC8, SLC16A1, SLC1A5, SLC25A1, SLC25A10, SLC25A11, SLC25A13, SLC25A24, SLC25A3, SLC25A4, SLC25A5, SLC25A6, SLC27A4, SLC3A2, SLC7A5, SMC2, SMC4, SMCHD1, SMN1, SNRNP200, SNRNP40, SNRPA, SNRPA1, SNRPD1, SNRPD2, SNRPD3, SNRPE, SNRPF, SPCS2, SPCS3, SPIN1, SPINDOC, SPRR1A, SRP14, SRP68, SRP72, SRPK1, SRPK2, SRPRB, SRRM2, SRRT, SRSF1, SRSF2, SRSF3, SRSF5, SRSF6, SRSF7, SRSF9, SSB, SSBP1, SSR4, STK38, STOML2, STRAP, STT3A, STT3B, STX12, STX4, STX7, SYNCRIP, SYNE2, SYNGR1, TAB1, TARDBP, TBL2, TBL3, TCP1, TECR, TFIP11, TFRC, THOC3, THOC6, THRAP3, TIMM23, TIMM44, TIMM50, TMCO1, TMED10, TMED2, TMED9, TMEM205, TMEM33, TMPO, TMX1, TNPO1, TOMM20, TOMM22, TOMM40, TOMM70, TOP2A, TOP2B, TRA2A, TRA2B, TRAP1, TRIM21, TRIP13, TRMT10C, TRMT1L, TSR1, TTC28, TUBA1B, TUBB, TUBB4B, TUBB6, TUFM, TXN, TXNDC12, U2AF1, U2AF2, U2SURP, UBE3C, UPF1, UPF3B, UQCRC1, UQCRC2, UTP18, VAMP3, VAMP7, VAPB, VAT1, VDAC1, VDAC2, VDAC3, WDR18, WDR5, WDR6, WDR77, WDR83, XPO1, XRCC5, XRCC6, XRN2, YBX1, YTHDC2, YTHDF2, YWHAQ, ZC3HAV1, ZCCHC3, ZMPSTE24
